Paper: PMC11513083
Gene lists read by software from the paper's tables and supplementary files (Rummagene). Names were converted to human gene symbols, whatever the organism studied; row order is not kept.

Column: 42003_2024_6967_MOESM4_ESM.xlsx-Up-reg_Genes_Orthologs-ortholog_name; 42003_2024_6967_MOESM4_ESM.xlsx-Up-reg_Genes_Orthologs-ortholog_ensg; 42003_2024_6967_MOESM4_ESM.xlsx-List_of_ortholog_genes-Potential_ortholog_genes_345
Genes (341): ZGPAT NBEAL1 MCTP1 RAD54L2 GOLGA2 MIS18BP1 MTMR10 CPNE7 PDS5B SMG1 LRBA DHX8 TENM1 TUT7 TONSL UNC80 FIG4 ARFGEF1 MYO7B TBCD LGALS7B PWP1 LGALS16 PIEZO2 LGALS9C DHX58 SLX4 TUT1 KAT2A TTC39B BAZ1A DCTN1 CYTH3 RAD50 HEATR5B ZSWIM8 SBF2 CPA4 CHTF18 THOC2 WDFY4 BRPF1 KDM5C DOCK4 SUCO RIGI BICD1 DNAJC13 SCNN1G CELSR1 CPSF2 UTP20 RYR1 IRAK1 KDM5A LGALS9 CPA5 VPS13A GOLGA6D CEL SMC6 TRIOBP NBEA ITPR3 HELZ CPB2 SPEGNB BRDT CROCC2 CYTH2 MTM1 CES5A KDM4F SUPT6H ASIC1 SBK3 FAT1 MED12 KIFC2 TAF1L IGHMBP2 TTC39A FAT3 GOLGA8A CT55 MCM3AP NF2 LGALS13 MCTP2 MED13L MAN2A1 CECR2 MTMR1 DOCK1 KAT2B NLGN1 LGALS3 MTMR4 CPA6 DOCK2 NBAS PLA2G6 MYPN HGS CUL1 INTS1 JADE2 CAPN7 STON2 PDS5A TENM4 ABCB5 MAN2A2 SRP14 WDFY3 GOLGA8F ATG2B ANKRD54 EEA1 LGALS1 SIN3B ITPR2 RALGAPB MOV10 SBF1 CPA2 ZNFX1 DMXL1 KDM4B DICER1 SMC4 BAZ2A FAT2 TMEM131 HTT NLGN2 FLACC1 HDC XDH OPA1 MTMR2 DLG5 TTC39C TRAPPC8 DNER NOTCH2NLR PIEZO1 GOLGA6B PALLD VPS13C HASPIN SKIC2 IQSEC1 AOX1 SIN3A SZT2 IGFN1 CREBBP GOLGA8H TENM3 CPNE9 EP300 GOLGA6A NBEAL2 RYR2 GRIFIN ANKRD22 WASHC5 DOCK7 RPTOR NLGN4Y UBR3 CPA3 CPA1 ZBTB38 GOLGA5 NOTCH4 TENM2 GOLGA8N NOL8 CLC NOTCH2NLB DHX38 RNF122 DOCK6 DNA2 GBF1 GOLGA8Q POLR3A MPRIP SMC2 SCNN1D NALCN LGALS8 REV1 PSD2 NCAPD3 PMS2 IRAK3 MRTFB BRPF3 FBXO8 SBK1 DOCK5 DOCK8 ANKRD61 USP47 MOV10L1 LGALS4 MTMR6 TCF19 PRPF8 CNP MDN1 NSMAF HEATR5A LGALSL MTPAP IQSEC2 CELSR2 CPNE2 LGALS14 MTMR9 NOTCH2NLA PDCD11 SPTBN5 GOLGA8B ZBTB4 MTMR11 GLG1 UBE3C MTMR3 IRAK2 APC2 TMEM131L HELZ2 DOCK10 GOLGA1 RYR3 SPEG ASIC4 OBSCN ASIC3 PSD3 BLTP1 RP1 LGALS2 KDM5B GOLGA6C JAG1 TCF25 FANCI CES2 GOLGA8M MLLT10 SART1 ACHE LIME1 DOCK3 SCNN1B ZNF438 DYNC1H1 GOLGA8S BRD1 ITPR1 SHPRH KDM4D CYTH1 KIFC3 GOLGA8J CES1 IFIH1 MED12L MED13 GOLGA8G CSPG4 MYOT ARFGEF2 GOLGA8K SMC5 VPS13D KDM5D SCNN1A SETX RP1L1 LGALS7 LGALS9B DLL1 LGALS12 CEP250 TUT4 GOLGA8T MTMR7 NLGN3 MON2 HIP1R CPD TAP2 BRD4 UNC79 CPNE4 CES4A NLGN4X TAF1 BICD2 CELSR3 RTEL1 ALPK3 TADA2B FLII PSD4 DOCK9 ASIC2 GOLGA8R HMCN1 KDM4A CPNE6 RNF24 DYNC2H1 NFKBIA CPO MTMR12 PLCE1 IQSEC3 NOTCH2NLC NFKBIB HIP1 HYOU1 KNTC1 GOLGA8O CTDP1 DROSHA RAB3GAP2 POLQ DOCK11 KDM4E PPP4R4 NGLY1 ATG2A CPB1 CES3
